Paper: PMC12360849
Gene lists read by software from the paper's tables and supplementary files (Rummagene). Names were converted to human gene symbols, whatever the organism studied; row order is not kept.

Column: gaaf038.nxml-Table_1-Gene
Genes (14): SNAP23, MAP1S, AFG3L2, ESCO1, HADHB, NUSAP1, PRDX1, CALB1, PTBP2, PSMB1, RNF8, SNRPA1, CNTLN, ZP1
